Paper: PMC8281298
Gene lists read by software from the paper's tables and supplementary files (Rummagene). Names were converted to human gene symbols, whatever the organism studied; row order is not kept.

Column: Table_1.XLSX-Supplementary_Table_1-Unnamed_10
Caption: including the change in methylation, genomic coordinates, and gene annotation, can be found in **Supplementary Table 1**  Click here for additional data file
Genes (2339): AACS, AAK1, ABAT, ABCA1, ABCA4, ABCC3, ABCD2, ABCG1, ABHD16A, ABHD8, ABL1, ABLIM1, ABLIM2, ABLIM3, ABR, ABTB3, ACACA, ACO2, ACOT7, ACOX2, ACOX3, ACSF3, ACSL1, ACSL4, ACSL6, ACSS3, ACTG1, ACTR3B, ACVR1B, ACVRL1, ADA2, ADAM11, ADAM12, ADAMTS13, ADAMTS16, ADAR, ADARB1, ADARB2, ADCY10, ADCY2, ADCY5, ADCY9, ADD1, ADGRA1, ADGRA2, ADGRB1, ADGRD1, ADGRF3, ADGRV1, ADH1B, ADK, ADNP, ADORA1, ADORA2B, ADTRP, AFDN, AFF3, AFG3L2, AGAP1, AGAP2, AGAP3, AGPAT3, AGPAT4, AGPS, AGTR1, AHDC1, AJUBA, AK2, AK8, AKAP13, AKAP6, AKAP8L, AKR7A2, ALDH3B1, ALDH5A1, ALG9, ALK, ALOX5AP, ALPL, ALS2CL, ALX4, AMER2, AMMECR1, AMN, AMPD3, ANAPC16, ANGPTL2, ANK2, ANK3, ANKRD11, ANKRD28, ANKRD29, ANKRD31, ANKRD44, ANKRD46, ANKRD50, ANKRD53, ANKRD55, ANKRD6, ANKS1A, ANKS1B, ANO1, ANO10, ANO3, ANO4, ANO8, ANTKMT, ANTXR1, ANTXR2, ANXA9, AOPEP, AP2A2, AP2B1, AP2M1, AP3B1, AP3B2, APBA1, APBA2, APBB1, APBB2, APC2, APLP2, APOB, APOBEC3C, APOBEC3D, APOBEC3H, APP, APPL2, ARAP3, ARB2A, ARFGEF3, ARHGAP12, ARHGAP18, ARHGAP19, ARHGAP21, ARHGAP24, ARHGAP26, ARHGAP27, ARHGAP35, ARHGAP40, ARHGAP8, ARHGDIB, ARHGEF17, ARHGEF19, ARHGEF2, ARHGEF25, ARHGEF26, ARHGEF4, ARID1A, ARID1B, ARK2C, ARL15, ARL3, ARL9, ARMC12, ARMC9, ARMH4, ARNT2, ARPC1B, ARPP21, ARRB1, ARSB, ARX, ASAP1, ASAP2, ASB1, ASB18, ASGR1, ASIC2, ASIC4, ASS1, ASTN2, ASXL1, ATF3, ATG2B, ATG4B, ATIC, ATL1, ATL2, ATOH8, ATOSA, ATP10A, ATP11A, ATP13A2, ATP13A4, ATP13A5, ATP1A2, ATP1B1, ATP2A2, ATP2B4, ATP5F1A, ATP6V0A1, ATP6V1B2, ATP6V1G1, ATP6V1G3, ATP7B, ATP8A2, ATP8B2, ATP9A, ATR, ATXN1, ATXN7L1, ATXN7L2, AUTS2, AVEN, AXIN1, AXL, B3GALT2, B4GALNT1, B4GALT5, BACH2, BAG3, BAHCC1, BAIAP2, BBX, BCAR1, BCAR3, BCAS3, BCAT1, BCL11B, BCL2, BCL6, BCOR, BCR, BDH1, BEND4, BEST1, BICC1, BICD1, BIRC5, BIRC7, BLCAP, BMAL1, BMERB1, BMI1, BMP7, BMPR1B, BNC2, BPI, BRD2, BRINP1, BRSK2, BST2, BTBD10, BTBD19, BTBD3, BTBD8, BTBD9, BTG3, BUB1B, C10orf67, C11orf58, C11orf96, C12orf42, C12orf56, C14orf132, C15orf61, C17orf107, C1QB, C1QTNF1, C1QTNF5, C1QTNF6, C1orf21, C1orf226, C1orf94, C22orf42, C2CD2, C2CD2L, CA10, CA14, CA4, CAB39L, CABIN1, CABLES1, CACHD1, CACNA1C, CACNA1D, CACNA1E, CACNA1G, CACNA1H, CACNA1I, CACNA2D1, CACNA2D3, CACNA2D4, CACNB2, CACNB4, CACNG3, CACNG4, CACNG8, CADM1, CADM3, CADPS2, CAMK1D, CAMK2A, CAMK2B, CAMK4, CAMKMT, CAMSAP1, CAMTA1, CAPN5, CAPN8, CARF, CARHSP1, CARS1, CASK, CASP2, CASP9, CAST, CASZ1, CATSPER4, CATSPERB, CAVIN3, CBFA2T2, CBLB, CBX4, CCDC149, CCDC167, CCDC198, CCDC24, CCDC32, CCDC50, CCDC57, CCDC8, CCDC85C, CCDC88B, CCDC88C, CCL28, CD109, CD248, CD300LG, CD44, CD7, CDC42BPB, CDCA7L, CDH11, CDH13, CDH16, CDH18, CDH20, CDH23, CDH4, CDHR2, CDK14, CDK18, CDK5R1, CDK5RAP2, CDK6, CDKAL1, CDKN1A, CDKN1C, CDS2, CDYL2, CEACAM21, CELF1, CELF2, CELF3, CELF4, CELF5, CELF6, CELSR1, CENPE, CENPF, CEP164, CEP295NL, CEP72, CERK, CERS6, CES3, CES5A, CFAP126, CFAP20, CFAP251, CFAP263, CFAP61, CFAP74, CFAP92, CFDP1, CGNL1, CHCHD10, CHCHD6, CHD4, CHD5, CHD7, CHLSN, CHM, CHN2, CHODL, CHRM1, CHRNA6, CHRNA7, CHRNA9, CHRNB3, CHST1, CHST11, CHST8, CHSY3, CIAO1, CIC, CIMAP1C, CIROZ, CIT, CLCN5, CLDN14, CLDN19, CLEC16A, CLEC19A, CLHC1, CLIC3, CLIP1, CLMB, CLMN, CLMP, CLNK, CLSTN1, CLYBL, CMIP, CNGA2, CNGB1, CNIH2, CNKSR2, CNNM2, CNNM4, CNOT4, CNPY1, CNST, CNTN2, CNTN5, CNTNAP2, COG3, COL11A1, COL13A1, COL1A2, COL23A1, COL2A1, COL4A1, COL5A1, COL6A3, COLEC12, COLGALT1, COMMD3, COMMD9, COMT, COP1, COPS3, CORO2B, CORO6, CORO7, COTL1, CPA4, CPA5, CPD, CPE, CPEB3, CPLX1, CPLX2, CPNE5, CPNE6, CPQ, CPSF4L, CPT1A, CRABP2, CRACDL, CRACR2A, CREB3L2, CREB5, CREM, CRIM1, CRIP2, CRYGN, CRYL1, CSAD, CSDC2, CSF3, CSGALNACT1, CSK, CSNK1G1, CSRNP1, CSTPP1, CTBP1, CTBP2, CTDSP2, CTDSPL, CTIF, CTNNA1, CTNNA2, CTNNBIP1, CTNNBL1, CTNND2, CTTN, CUBN, CUX1, CXCR5, CYFIP2, CYP27B1, CYP51A1, CYRIA, CYYR1, DAAM1, DAB1, DAB2IP, DACH1, DACT3, DAP3, DAZAP2, DBT, DCAF10, DCAF15, DCBLD1, DCC, DCDC1, DCHS1, DCLK1, DCLK2, DCP1A, DCPS, DCTN1, DDC, DDHD1, DDR1, DDR2, DDX10, DDX31, DDX39A, DDX60L, DENND1A, DENND2B, DENND3, DENND5B, DEXI, DGKA, DGKB, DGKG, DGKH, DHRS12, DHRS3, DHX34, DIDO1, DIO1, DIP2A, DIP2C, DISC1, DIXDC1, DLD, DLG1, DLG2, DLG4, DLGAP1, DLGAP3, DLGAP4, DMAC2L, DMTN, DNAAF5, DNAH10, DNAH5, DNAH9, DNAJA4, DNAJC6, DNASE1L2, DNER, DNM3, DNMT3A, DNMT3B, DNTT, DOC2A, DOCK1, DOCK10, DOCK2, DOCK5, DOCK9, DOT1L, DPF1, DPF2, DPF3, DPP9, DPT, DPYS, DPYSL2, DPYSL3, DPYSL4, DPYSL5, DRC3, DRC7, DRC8, DRD4, DRP2, DSCAML1, DSP, DTHD1, DTNA, DTX1, DUSP16, DUSP22, DYNC1LI1, DYNLL1, DYNLT1, DYRK1A, E2F6, EBF1, EBF3, EBF4, ECE1, ECEL1, EDARADD, EDC3, EDIL3, EEIG1, EFCAB11, EFHD2, EFNA5, EFR3B, EFS, EGFR, EHBP1L1, EHD2, EHMT1, EID2B, EIF2B3, EIF3L, EIF4G3, EIPR1, ELAPOR1, ELAPOR2, ELAVL2, ELAVL4, ELF3, ELFN1, ELMO1, ELOVL1, ELOVL2, ELP3, EMC2, EMID1, EML1, EML2, EML6, EMSY, EMX2, ENAH, ENKUR, ENO3, ENOSF1, ENOX1, ENPP1, ENTPD3, EPB41L4A, EPCIP, EPHA10, EPHA3, EPHA4, EPHB1, EPHB2, EPHX1, EPOR, EPS8, ERBB4, ERC1, ERC2, ERG, ERGIC1, ERI3, ERICH2, ERLIN2, ERN1, ESAM, ESRRB, ESRRG, ETFRF1, ETS1, ETV1, EVA1A, EVA1B, EVI5L, EXOC4, EXT1, EXT2, EXTL3, EYA2, FABP7, FADS2, FAM107A, FAM107B, FAM110A, FAM120B, FAM131C, FAM13C, FAM163A, FAM171B, FAM178B, FAM181A, FAM20B, FAM20C, FAM47E, FAM53B, FAM81A, FAN1, FANCA, FARP1, FAT3, FBLN2, FBRSL1, FBXL16, FBXL17, FBXL7, FBXO16, FBXO25, FBXO31, FBXO44, FBXW4, FBXW7, FCHSD2, FDXACB1, FEM1C, FER1L6, FERMT1, FES, FEZF2, FGD5, FGF1, FGF13, FGF14, FGF17, FGF19, FGFR2, FGFRL1, FHAD1, FHIT, FHOD1, FHOD3, FIBCD1, FILIP1, FKBP5, FKRP, FLNB, FLRT1, FLYWCH1, FMN1, FMN2, FMNL2, FMOD, FNBP4, FNDC11, FNIP2, FOCAD, FOXK1, FOXK2, FOXN3, FOXO6, FOXP1, FOXP2, FOXP4, FOXS1, FRAS1, FRMD4A, FRMD4B, FRMD5, FRMPD2, FRY, FSTL1, FSTL4, FSTL5, FTO, FUZ, FXYD1, FXYD2, FXYD6-FXYD2, FYB2, FYCO1, GAB2, GABBR1, GABBR2, GABPB2, GABRA1, GABRB2, GABRR2, GALNT12, GALNT14, GALNT16, GALNT2, GALNTL6, GALP, GAN, GAPT, GAPVD1, GARIN2, GARNL3, GAS2, GAS7, GAST, GATA4, GATAD2A, GCK, GCNT2, GDA, GDF5, GDPD5, GFI1B, GFRA1, GINS4, GIPC2, GIPR, GIT1, GJA1, GJD3, GLB1L2, GLI2, GLI3, GLIPR1, GLIPR2, GLIS1, GLIS3, GLP1R, GLUD1, GMDS, GNAI2, GNAQ, GNAS, GNG12, GNG5, GNG7, GP1BB, GPATCH8, GPC3, GPC4, GPC5, GPC6, GPR107, GPR153, GPR156, GPR176, GPR179, GPR18, GPR62, GPR68, GPR85, GPSM1, GPSM3, GRAMD1B, GRAMD2A, GRAMD4, GRB10, GRB2, GRHL2, GRIA1, GRIA2, GRID1, GRIK3, GRIK5, GRIN2A, GRIN3B, GRIP1, GRIP2, GRK3, GRK5, GRM7, GRXCR1, GSE1, GSTO1, GTF2E2, GTF2IRD1, GTF3C1, GULP1, GXYLT1, GXYLT2, HCN3, HCRT, HDAC11, HDAC4, HDAC7, HDLBP, HECW1, HECW2, HEG1, HERC3, HESX1, HEYL, HHAT, HIC1, HIPK2, HIVEP1, HIVEP2, HIVEP3, HK3, HLX, HMBOX1, HMG20B, HMGA1, HNRNPH3, HPS4, HS3ST5, HS6ST3, HSD11B1L, HSD17B2, HSPA12A, HSPB7, HSPBP1, HTR2A, HTR3A, HTR3B, HTR4, HTR6, HTRA1, HYDIN, IBA57, IBTK, ICA1, IDNK, IFFO2, IFT54, IFT81, IGDCC3, IGF1R, IGF2BP1, IGF2BP2, IGF2R, IGFBP2, IGFBP5, IGFBPL1, IGLL1, IGSF21, IKBKE, IL11RA, IL17RC, IL17RD, IL34, IMMP2L, IMPG1, INAFM1, INO80C, INPP5A, INSRR, INTS3, INVS, IPCEF1, IQSEC1, IRAK3, IRF2BP2, IRF7, IRS2, ISG15, IST1, ITGB5, ITM2C, ITPK1, ITSN2, IVD, IZUMO1, JAKMIP3, JAM3, JARID2, JDP2, JOSD2, JPH3, KANSL1, KAT2B, KAT5, KATNB1, KATNIP, KAZALD1, KBTBD4, KCNA6, KCNAB1, KCNC4, KCND3, KCNG1, KCNIP1, KCNIP2, KCNJ10, KCNJ12, KCNJ16, KCNJ3, KCNJ4, KCNJ5, KCNJ9, KCNK10, KCNK12, KCNMA1, KCNN1, KCNN2, KCNN3, KCNQ1, KCNQ2, KCNQ3, KCP, KCTD1, KCTD10, KCTD16, KCTD4, KDM2B, KDM4B, KDM6B, KDM8, KIAA0319, KIAA0513, KIAA0586, KIAA0825, KIAA1217, KIAA1614, KIAA2012, KIF11, KIF16B, KIF17, KIF1B, KIF21B, KIF23, KIF26A, KIF26B, KIF3C, KIFC2, KIFC3, KIRREL1, KIRREL2, KIRREL3, KLB, KLF16, KLF6, KLF7, KLHDC4, KLHDC7A, KLHL1, KLHL14, KLHL25, KLHL26, KLHL29, KRT19, KRT8, KRTAP10-10, KSR1, KSR2, L1CAM, L1TD1, LAMA2, LAMA3, LAMA4, LAMB3, LANCL1, LANCL2, LAPTM4B, LARGE1, LARP1, LARP4B, LASP1, LCA5, LCK, LDAF1, LDB1, LDLR, LDLRAD3, LDLRAD4, LDLRAP1, LEF1, LFNG, LGALS1, LHPP, LHX1, LHX2, LHX3, LHX9, LIMCH1, LIMD1, LIME1, LIMS1, LIN28A, LIN52, LIN7A, LINGO1, LLGL1, LLGL2, LMF1, LMNTD1, LMO3, LMTK3, LNX1, LONRF1, LONRF2, LOXL1, LOXL2, LOXL3, LPCAT4, LPIN1, LPIN3, LPP, LRBA, LRFN1, LRFN2, LRFN5, LRIG1, LRMDA, LRP1B, LRP8, LRRC15, LRRC17, LRRC20, LRRC32, LRRC43, LRRC49, LRRC56, LRRC74A, LRRC8D, LRRFIP1, LRRFIP2, LRRK1, LRRN2, LRRN3, LRRTM2, LRTM2, LSM14A, LSM5, LSM7, LTBP1, LTBP4, LTV1, LYRM9, MAB21L1, MACC1, MACF1, MACO1, MACROD1, MAD1L1, MAD2L2, MADD, MAFK, MAGI1, MAGI2, MAK, MAML1, MAML3, MAN1C1, MANBA, MAOA, MAP1A, MAP1B, MAP1S, MAP2K3, MAP2K5, MAP2K6, MAP3K13, MAP3K14, MAP3K3, MAP3K7CL, MAP4, MAP4K4, MAP6, MAP7, MAP7D1, MAPK10, MAPK4, MAPK8, MAPK8IP3, MAPKBP1, MAPRE2, MARK2, MARVELD2, MAST1, MAST2, MB21D2, MBNL1, MBNL2, MBOAT2, MBOAT7, MBP, MC1R, MC4R, MCC, MCF2, MCF2L, MCRIP1, MCU, MCUB, MDFIC, MDGA1, MDH2, MDK, MECOM, MED13L, MEDAG, MEGF11, MEGF8, MEIS1, MEIS2, MEMO1, MEST, METAP1D, METTL16, METTL8, MEX3C, MFSD11, MGAT4C, MGAT5, MGAT5B, MGLL, MGST1, MGST2, MIA2, MICAL2, MICAL3, MICOS10, MICU1, MINDY4, MISO1, MKLN1, MLF2, MLIP, MLLT1, MLYCD, MMP11, MN1, MNMIP1, MOV10L1, MPL, MPPED2, MPRIP, MRPS35, MRPS9, MRTFB, MSANTD1, MSI1, MSI2, MST1R, MTCL1, MTCL2, MTCL3, MTHFD1, MTHFD1L, MTRR, MTSS1, MTUS1, MUC12, MUC4, MVB12B, MXRA7, MYH15, MYH3, MYH7B, MYO10, MYO16, MYO18B, MYO1C, MYO1D, MYO1E, MYO5A, MYO5B, MYO9B, MYOCD, MYRF, MYT1L, NACAD, NACC2, NALCN, NALF1, NAT16, NAV1, NAV2, NBAS, NBEA, NCALD, NCAM1, NCAN, NCCRP1, NCDN, NCKAP5, NCOA2, NCOA3, NCOA6, NCOR2, NCS1, NDRG2, NDRG4, NDST1, NDST4, NDUFAF5, NDUFC1, NEBL, NECAB2, NECAB3, NECTIN1, NEDD4, NEDD4L, NEFM, NEK11, NEK6, NEK7, NENF, NEURL1, NFAM1, NFASC, NFAT5, NFATC1, NFATC4, NFE2, NFIC, NGEF, NGF, NHS, NHSL3, NID2, NINJ2, NIPAL3, NKX6-1, NLGN2, NLRX1, NMD3, NNT, NODAL, NOL4, NOL4L, NOS3, NOTCH4, NOVA1, NOVA2, NPAS3, NPEPL1, NPEPPS, NPFFR2, NPHP4, NPM2, NPPA, NPTXR, NR1D1, NR2E1, NR2F1, NR4A1, NR4A2, NR4A3, NR5A2, NRCAM, NRG1, NRG2, NRG3, NRIP3, NRN1, NRN1L, NRP1, NRXN1, NRXN2, NRXN3, NSD1, NSD2, NSD3, NSF, NSG1, NSG2, NSUN6, NT5C, NTM, NTN1, NTSR1, NUAK1, NUAK2, NUDT7, NUP210, NXN, NXPH4, NYAP2, NYNRIN, OAF, OAZ2, OFD1, OGA, OGDH, OGFOD3, OGT, OLFM3, OLFML2A, OLFML3, ONECUT1, ONECUT2, OPA3, OPCML, OPN3, OPRL1, ORAI2, OSBP2, OSBPL3, OTOF, OTOG, OTX2, OXR1, P2RX1, P2RX3, P2RX6, P2RY12, P2RY6, PACSIN1, PACSIN2, PAG1, PAK3, PAK5, PAK6, PALLD, PALM, PALM2AKAP2, PALMD, PANK3, PANK4, PAPPA, PAPPA2, PARD3, PARD3B, PARN, PARVB, PATJ, PATZ1, PAX3, PAX6, PAX7, PBX1, PBX3, PC, PCARE, PCBP3, PCCA, PCDH19, PCDHA7, PCED1B, PCIF1, PCLO, PCNX2, PCP4L1, PCSK1, PCYOX1L, PDCD1, PDE1A, PDE3A, PDE4A, PDE4B, PDE4D, PDE4DIP, PDE6B, PDE7B, PDE8B, PDIA5, PDIA6, PDLIM4, PDP1, PDXDC1, PDXP, PDZD7, PDZRN3, PDZRN4, PEA15, PEBP4, PEPD, PER1, PEX14, PFKP, PFN1, PFN2, PGAP4, PGPEP1, PGPEP1L, PHACTR1, PHACTR4, PHC2, PHETA1, PHEX, PHF11, PHF2, PHF21A, PHF6, PHF7, PHKB, PHLDB3, PHYHIP, PI4KA, PICK1, PIEZO1, PIEZO2, PIK3AP1, PIK3R1, PIP4K2A, PIP5K1C, PIPOX, PITPNB, PITPNC1, PITPNM2, PITPNM3, PITX1, PJA1, PKD1L2, PKDCC, PKHD1, PKNOX2, PKP4, PLA2G1B, PLA2G2E, PLA2G3, PLA2G4C, PLAAT3, PLAGL1, PLBD2, PLCD1, PLCH2, PLD3, PLEC, PLEKHA5, PLEKHA6, PLEKHA7, PLEKHA8, PLEKHB1, PLEKHB2, PLEKHG3, PLEKHG5, PLEKHG6, PLEKHM1, PLET1, PLP1, PLPBP, PLPP3, PLXDC2, PLXNA1, PLXNA2, PLXNA4, PLXNC1, PLXND1, PMFBP1, PML, PNMA1, PNPLA1, PODNL1, PODXL2, POLA1, POLR2C, POLR2F, POLR3A, POR, POU2F2, POU3F1, POU6F2, PPARGC1A, PPFIA2, PPFIA3, PPHLN1, PPM1E, PPP1R10, PPP1R15A, PPP1R16A, PPP1R16B, PPP1R17, PPP1R2, PPP1R3E, PPP2R2C, PPP3R1, PRC1, PRDM11, PRDM16, PRDM2, PREX1, PRICKLE1, PRICKLE2, PRIMA1, PRKACA, PRKAR1A, PRKCA, PRKCB, PRKCE, PRKCH, PRKCZ, PRKD1, PRKD2, PRKG1, PRKN, PRMT2, PROCA1, PROZ, PRPH, PRR15L, PRR16, PRR5-ARHGAP8, PRSS8, PSD, PSMC6, PTAFR, PTBP1, PTCH1, PTDSS1, PTEN, PTGDS, PTGIS, PTH1R, PTK2, PTP4A2, PTPN1, PTPRD, PTPRE, PTPRF, PTPRG, PTPRJ, PTPRN2, PTPRQ, PTPRS, PTPRU, PTTG1IP, PWWP2B, PXDN, PXDNL, PXN, PYGL, PYGM, QRFPR, QSOX2, RAB11FIP2, RAB11FIP4, RAB13, RAB25, RAB30, RAB31, RAB34, RAB36, RAB37, RAB3B, RAB3C, RAB3GAP1, RAB3IL1, RAB40A, RAB40B, RAB4A, RABGAP1, RABGAP1L, RAD18, RAD51B, RAD52, RADIL, RAI1, RAI14, RALGAPA2, RALGDS, RALGPS1, RAMP1, RAP1GAP, RAP1GAP2, RAP2A, RAPGEF1, RAPGEF4, RAPGEF5, RAPGEF6, RAPGEFL1, RARB, RARG, RASA3, RASAL1, RASAL2, RASGEF1A, RASGEF1B, RASGEF1C, RASGRF1, RASGRP2, RASIP1, RASSF4, RASSF5, RBFOX3, RBM19, RBM20, RBM4, RBM47, RBMS1, RBPMS, RBPMS2, RCAN1, RCAN2, RCC2, RD3, RD3L, REEP1, RELCH, RERE, RESP18, RFC3, RFLNA, RFTN1, RFX1, RFX2, RGMA, RGR, RGS12, RGS19, RGS20, RGS4, RGS8, RGS9, RHBDD1, RHBDD2, RHOC, RHOD, RHOQ, RHOU, RILP, RIMS2, RIMS3, RIMS4, RIPOR2, RIPOR3, RIT2, RND3, RNF144A, RNF213, RNF214, RNF216, RNF220, RNF6, RNPEP, ROBO1, RORA, RP1L1, RPA1, RPA3, RPH3AL, RPP21, RPRD1B, RPS6KA2, RPTOR, RRAS, RRAS2, RRM2, RSF1, RSPH14, RTKN, RTN1, RTN3, RTN4, RTN4R, RTP1, RTP5, RUFY3, RUNDC3A, RUNX1, RUNX1T1, RUNX3, RUSC1, RXRA, RYBP, RYR3, S100A13, S100A4, S100B, S1PR3, SACK1E, SACK1F, SAFB2, SAG, SALL3, SALL4, SAMD11, SAMD13, SAMD8, SARDH, SARM1, SARNP, SASH1, SAXO4, SCARB1, SCFD2, SCG2, SCHIP1, SCML4, SCN8A, SCNN1A, SCRN1, SCRT1, SCUBE1, SDC3, SDK1, SDK2, SEC14L1, SEL1L3, SELENON, SELENOV, SELPLG, SEMA3C, SEMA3D, SEMA4C, SEMA4D, SEMA5A, SEMA6C, SEMA6D, SEPHS1, SERGEF, SERHL2, SERINC5, SERPINB2, SERPING1, SERTAD2, SERTM1, SESN1, SET, SETBP1, SETD7, SEZ6, SEZ6L, SEZ6L2, SFMBT2, SFPQ, SFRP1, SFRP2, SFXN5, SGCG, SGMS1, SGMS2, SGPP2, SH3BP1, SH3BP4, SH3BP5, SH3KBP1, SH3PXD2A, SH3PXD2B, SH3RF3, SHANK1, SHANK2, SHB, SHC2, SHC3, SHD, SHH, SHISA7, SHQ1, SHROOM1, SHROOM2, SHROOM3, SIAE, SIAH1, SIGLEC15, SIK3, SIL1, SIM1, SIPA1, SIPA1L1, SIPA1L2, SIPA1L3, SIRT5, SIT1, SIX2, SIX3, SKAP1, SKI, SKIDA1, SKIL, SLC12A4, SLC12A5, SLC12A8, SLC14A2, SLC16A14, SLC16A2, SLC16A3, SLC17A9, SLC18A2, SLC20A2, SLC22A23, SLC24A2, SLC25A13, SLC25A21, SLC25A25, SLC25A26, SLC26A1, SLC27A1, SLC29A1, SLC29A4, SLC2A12, SLC2A13, SLC2A14, SLC2A2, SLC2A4RG, SLC2A7, SLC30A8, SLC34A2, SLC35D4, SLC35F3, SLC35F4, SLC37A1, SLC38A11, SLC38A12, SLC39A11, SLC39A2, SLC44A5, SLC4A4, SLC4A8, SLC51A, SLC6A12, SLC7A11, SLC7A14, SLC7A5, SLC7A7, SLC8A1, SLC8A2, SLC8A3, SLC9A1, SLC9A9, SLCO3A1, SLCO5A1, SLIT1, SLIT3, SMAD3, SMAD7, SMARCA2, SMARCA4, SMARCAL1, SMG6, SMIM18, SMOC2, SMPD3, SMPX, SMS, SMURF1, SMYD3, SNN, SNTB1, SNTG1, SNTG2, SNX10, SNX13, SNX25, SNX29, SOBP, SOHLH2, SORBS2, SORCS2, SOX1, SOX13, SOX5, SOX6, SOX8, SPACA6, SPATA13, SPATA2, SPATS2, SPATS2L, SPECC1, SPEF2, SPEG, SPG11, SPIN1, SPIRE1, SPMIP2, SPMIP6, SPOCK1, SPOCK2, SPON1, SPOP, SPRED2, SPSB1, SPSB4, SPTBN1, SPTBN4, SRC, SRCIN1, SREBF2, SRGAP3, SRPX2, SRRM3, SS18L1, SSBP3, SSC4D, SSH1, SSH2, SSH3, SSTR5, ST3GAL2, ST3GAL5, ST6GALNAC3, ST7, ST8SIA1, ST8SIA2, ST8SIA4, ST8SIA6, STAC, STAMBPL1, STAP2, STARD13, STARD3, STAT3, STAT5B, STEAP3, STIM1, STK17A, STK24, STK32C, STK40, STMN2, STMN4, STN1, STOX2, STPG1, STPG4, STRA6, STRN3, STRN4, STX18, STX1B, STX2, STX8, STXBP1, SUCLG2, SULF2, SULT1C4, SULT4A1, SUMF1, SUN1, SUSD6, SV2B, SVIL, SVOPL, SYAP1, SYBU, SYCP2L, SYN2, SYNDIG1, SYNDIG1L, SYNE1, SYNE2, SYNE3, SYNE4, SYNGAP1, SYNM, SYNPO2, SYT2, SYT3, SYT5, TACC2, TAF6, TAGLN3, TAMALIN, TANC2, TAOK3, TBC1D1, TBC1D14, TBC1D16, TBC1D22A, TBC1D2B, TBC1D5, TBCD, TBKBP1, TBX2, TBXAS1, TBXT, TCEA3, TCF12, TCF20, TCF4, TCF7L2, TCTN1, TEAD1, TEAD2, TENM2, TENM3, TENM4, TENT4A, TENT4B, TESC, TET1, TEX264, TEX46, TFAP2E, TG, TGFB3, TGFBI, TGIF1, TH, THAP11, THRA, THRB, THSD4, THSD7A, THTPA, THUMPD2, TIAM1, TIAM2, TIMP2, TIMP4, TINAGL1, TINCR, TIPARP, TLE2, TLE3, TLE4, TLN2, TLR5, TM4SF1, TM6SF2, TMC5, TMCC2, TMCO4, TMEM106A, TMEM117, TMEM130, TMEM131L, TMEM132B, TMEM144, TMEM164, TMEM178A, TMEM178B, TMEM179, TMEM181, TMEM190, TMEM260, TMEM278, TMEM39B, TMEM51, TMEM63A, TMEM71, TMEM88, TMEM97, TMOD3, TMPRSS7, TMPRSS9, TMTC1, TMTC4, TNFRSF10B, TNFRSF10D, TNFRSF13B, TNFRSF19, TNFRSF1A, TNFRSF1B, TNFRSF9, TNFSF8, TNIK, TNIP1, TNKS, TNNC1, TNNI1, TNNI3K, TNNT1, TNPO1, TNRC18, TNRC6B, TNS1, TNS2, TNS3, TOGARAM2, TOM1, TOM1L2, TOP1MT, TOP2B, TOX, TOX2, TP53AIP1, TP53INP2, TPH2, TPK1, TPM1, TPM2, TPO, TPPP3, TRAF3, TRAF3IP2, TRAF5, TRAK1, TRAM2, TRAPPC2, TRAPPC9, TRDN, TREML4, TRERF1, TRHR, TRIM2, TRIM26, TRIM33, TRIM44, TRIM54, TRIM65, TRIM66, TRIM71, TRIM9, TRIO, TRMT61A, TRMT9B, TRPS1, TRPV3, TSHZ1, TSHZ2, TSPAN13, TSPAN14, TSPAN18, TSPAN33, TSPAN4, TSPAN5, TSPAN9, TSPOAP1, TTBK1, TTBK2, TTC22, TTC28, TTC29, TTC3, TTC7A, TTC7B, TTF2, TTI1, TTLL4, TTLL5, TUB, TUBA1A, TUBA1C, TUBB, TUBB2B, TUBGCP6, TUT1, TYK2, UAP1, UBA1, UBASH3A, UBE2B, UBE2K, UBE2L6, UBE3B, UBE3C, UBE3D, UBE4B, UBL3, UBR3, UBR4, UBXN11, UCK2, UCKL1, UIMC1, ULK4, UMODL1, UNC5A, UNC5B, UNC5C, UNC5D, UNC79, UNC80, UNG, USP10, USP2, USP35, USP44, USP46, USP7, UTP23, UTRN, UTS2, UVRAG, UVSSA, VAC14, VAMP2, VAMP4, VASN, VAT1, VAT1L, VAV2, VAX1, VAX2, VCL, VDAC2, VDAC3, VEGFC, VEZT, VGLL4, VIPR2, VOPP1, VPS26B, VPS37B, VPS37C, VPS41, VPS54, VRTN, VSTM2L, VTI1A, VWA1, VWA3A, VWCE, VWF, WASF2, WDFY4, WDR1, WDR25, WDR7, WFDC1, WFIKKN1, WFIKKN2, WIPF1, WIPF3, WIPI2, WLS, WNT10B, WNT3, WNT5B, WSCD2, WWC1, WWOX, XKR6, XKR7, XPNPEP3, XXYLT1, XYLT1, YIPF1, YWHAG, YWHAH, YWHAZ, ZAR1, ZBTB16, ZBTB18, ZBTB20, ZBTB38, ZBTB40, ZBTB49, ZBTB7C, ZC3H3, ZCCHC14, ZCCHC7, ZDHHC14, ZDHHC18, ZEB1, ZEB2, ZFAND3, ZFHX3, ZFHX4, ZFP36L1, ZFPM2, ZFYVE27, ZHX3, ZIC1, ZIC4, ZMAT5, ZMIZ1, ZMIZ2, ZMYND11, ZNF101, ZNF143, ZNF385C, ZNF407, ZNF423, ZNF428, ZNF462, ZNF467, ZNF503, ZNF521, ZNF532, ZNF540, ZNF592, ZNF608, ZNF609, ZNF668, ZNF704, ZNF710, ZNF775, ZNF784, ZSCAN22, ZSWIM4, ZSWIM6

Column: Table_1.XLSX-Supplementary_Table_5-Unnamed_1
Caption: including the change in methylation, genomic coordinates, and gene annotation, can be found in **Supplementary Table 1**  Click here for additional data file
Genes (57): AGTR1, ALK, BASP1, CD44, CHD7, DISC1, DNMT3A, DNMT3B, EGFR, ERBB4, ETS1, FGF1, FGFR2, FKBP5, GAB2, GRB10, GRB2, HIPK2, IRF7, ISG15, JARID2, MADD, MEIS1, MEIS2, NEDD4, NFIC, NR2F1, PARD3, PAX3, PAX6, PAX7, PBX1, PBX3, PML, PTAFR, PTBP1, PTEN, RBPMS, RFX1, RGS4, RUNX3, SALL3, SALL4, SHC2, SHC3, SIX3, SKI, SMAD3, SMAD7, SOX6, STAT3, STAT5B, TBX2, TIAM1, TYK2, USP7, WWOX
